Gene lists read by software from the paper's tables and supplementary files (Rummagene). Names were converted to human gene symbols, whatever the organism studied; row order is not kept.

Genes (17): MMACHC, MTHFR, POLR3A, AIFM1, SACS, ABCD1, FA2H, SPAST, REEP1, GBA2, KIF5A, SPG11, CYP27A1, ZFYVE26, ATL1, SYNE1, CYP7B1
Column: 12883_2022_Article_2708.nxml--Gene
Caption: The genetic data of 27 patients were described in detail in Table **3**  The genetic analysis of 27 casesATL1SPASTKIF5AREEP1CYP7B1SPG11ZFYVE26FA2HGBA2MMACHCMTHFRCYP27A1ABCD1POLR3A–SYNE1SACSAIFM1

Genes (7): PNPLA6, AP4S1, NT5C2, ATL1, LYST, SLC33A1, ZFYVE26
Column: 12883_2022_2708_MOESM1_ESM.docx-0-PLP1
Caption: list of genes contained in the HSP and MD panels was upload as an **additional file**  Additional file 1

Genes (7): GJC2, USP8, BSCL2, VPS37A, MAG, SPAST, ARSI
Column: 12883_2022_2708_MOESM1_ESM.docx-0-SPG7
Caption: list of genes contained in the HSP and MD panels was upload as an **additional file**  Additional file 1

Genes (7): PGAP1, ERLIN2, ERLIN1, CYP7B1, CPT1C, NT5C2, DDHD2
Column: 12883_2022_2708_MOESM1_ESM.docx-0-KIF5A
Caption: list of genes contained in the HSP and MD panels was upload as an **additional file**  Additional file 1

Genes (7): FLRT1, SPART, VCP, NIPA1, MTRFR, GBA2, REEP2
Column: 12883_2022_2708_MOESM1_ESM.docx-0-DDHD1
Caption: list of genes contained in the HSP and MD panels was upload as an **additional file**  Additional file 1

Genes (7): CCT5, ADAR, AP4B1, TFG, SPG21, RAB3GAP2, WASHC5
Column: 12883_2022_2708_MOESM1_ESM.docx-0-C19orf12
Caption: list of genes contained in the HSP and MD panels was upload as an **additional file**  Additional file 1

Genes (7): SLC16A2, AP5Z1, IFIH1, ZFR, RTN2, CAPN1, KIF1C
Column: 12883_2022_2708_MOESM1_ESM.docx-0-CYP2U1
Caption: list of genes contained in the HSP and MD panels was upload as an **additional file**  Additional file 1

Genes (7): TECPR2, IBA57, HSPD1, B4GALNT1, WDR48, RNASEH2B, ALDH18A1
Column: 12883_2022_2708_MOESM1_ESM.docx-0-AMPD2
Caption: list of genes contained in the HSP and MD panels was upload as an **additional file**  Additional file 1

Genes (6): L1CAM, KIF1A, REEP1, ARL6IP1, AP4M1, EXOSC3
Column: 12883_2022_2708_MOESM1_ESM.docx-0-MARS
Caption: list of genes contained in the HSP and MD panels was upload as an **additional file**  Additional file 1

Genes (6): SPG11, RETREG1, ENTPD1, FA2H, AP4E1, ZFYVE27
Column: 12883_2022_2708_MOESM1_ESM.docx-0-BICD2
Caption: list of genes contained in the HSP and MD panels was upload as an **additional file**  Additional file 1

Genes (63): CEP290, FBXO7, SLC6A3, EIF2B1, DDC, SPART, HTRA1, TUBB2A, MAN2B1, RRM2B, SURF1, PEX2, PSEN1, TRPC3, KCNS2, GBA2, SRD5A3, ELOVL7, L1CAM, CSTB, NT5C2, CLN5, ETFDH, ALDH3A2, AP4B1, RAB39B, VPS53, ASS1, NKX2-1, SCN8A, BCKDHA, PDE6D, PODXL, CAPN1, BTD, TCTN1, CYP2U1, PLA2G6, INPP5E, APTX, GJC2, GPNMB, SIPA1L2, DPM3, MRE11, HEXA, TMEM240, PRKCG, ATRX, RFT1, SLC25A13, PACRG, WDR81, DNAJC19, ZNF423, ALG6, ATP1A2, VAMP1, NDUFS4, MMUT, FTL, TH, COX15
Column: 12883_2022_2708_MOESM1_ESM.docx-1-ADAR
Caption: list of genes contained in the HSP and MD panels was upload as an **additional file**  Additional file 1

Paper: PMC9109329
